Source: Rummagene, which extracts columns of genes from supplementary tables. Genes are given as human symbols even where the study used another organism, and not in the table's order.

Genes (1060): A2M, A4GNT, AASS, ABCC4, ABCG4, ABHD17C, ABI3, ABRACL, ACADSB, ACOT1, ACOT2, ACSL4, ACSM1, ACVR1C, ADAM15, ADAMDEC1, ADAMTS10, ADAMTS3, ADAMTS9, ADAMTSL2, ADAP1, ADCY1, ADCYAP1R1, ADGRA2, ADGRL3, ADIRF, ADRA2A, ADRA2B, AEBP1, AGPAT1, AHNAK2, AKR1B10, ALDH18A1, ALDH3A1, ALDOC, ALKAL2, ALOX15, ALOX15B, ALOX5AP, ALPK2, AMPD1, ANGPTL8, ANKK1, ANKRD18A, ANKRD2, ANKRD29, ANKRD65, ANKRD9, ANLN, ANO4, ANTKMT, ANTXR1, ANXA1, ANXA2, ANXA5, AP2S1, APOA4, APOBEC3B, APOBEC3H, APOL3, APOL5, AQP1, AQP8, ARHGEF19, ARHGEF25, ARID3C, ARL4A, ARRDC2, ARRDC3, ARRDC4, ARSJ, ART5, ASF1B, ASPG, ASPN, ASS1, ASXL3, ATF3, ATG4D, ATOH7, ATP10A, ATP1B3, ATP2A3, AXL, BACE2, BAMBI, BARD1, BATF, BAX, BBC3, BBS12, BCAT1, BCL11A, BCL11B, BCL2, BCL2A1, BCO1, BEGAIN, BHLHE22, BHMT, BICC1, BICD1, BICDL1, BIRC3, BMAL2, BOC, BPIFB2, BTG2, BUB1, BUB1B, C1QA, C1QB, C1QC, C1orf122, C1orf198, C7, CA12, CACNA1A, CACNA1C, CADM2, CAPG, CAPN2, CARD16, CARMIL3, CATSPERE, CBX2, CBX8, CCDC102B, CCDC146, CCDC170, CCDC3, CCL2, CCL20, CCL23, CCL3L3, CCN1, CCN4, CCNA2, CCND1, CCNE1, CCNP, CCR1, CCR2, CCR5, CCR7, CCR9, CCRL2, CD109, CD151, CD180, CD1B, CD1E, CD2, CD207, CD24, CD248, CD300LB, CD300LF, CD3D, CD44, CD48, CD5, CD52, CD58, CD68, CD69, CD74, CD79A, CD79B, CD83, CD86, CDC25C, CDC42EP1, CDC45, CDC7, CDCA8, CDCP1, CDH16, CDH23, CDH24, CDH26, CDHR1, CDK1, CDKN1A, CDKN2A, CDKN2B, CDKN2D, CDRT4, CENPA, CENPU, CENPW, CEP55, CFAP221, CFAP53, CH25H, CHAF1A, CHI3L1, CHL1, CHRDL2, CHST2, CHST9, CIART, CIDEC, CILP2, CIP2A, CLDN11, CLDN7, CLEC11A, CLEC2D, CLEC4F, CLEC4M, CLGN, CLIC6, CLIP4, CLMN, CLRN3, CLSTN2, CMTM1, CMTM3, CMYA5, CNKSR2, CNTFR, CNTNAP2, COL14A1, COL1A1, COL1A2, COL22A1, COL24A1, COL25A1, COL26A1, COL28A1, COL3A1, COL4A1, COL4A2, COL4A5, COL5A1, COL8A2, COL9A3, CPA3, CPNE6, CPXM2, CR1, CRACD, CRACDL, CREB5, CRIP1, CRISPLD2, CROCC2, CRTAC1, CRYAA, CRYBG2, CSF1R, CTHRC1, CTNNA3, CTSG, CTSK, CXCL1, CXCL10, CXCL6, CXCL8, CXCL9, CXCR2, CXCR3, CXCR4, CXXC4, CYBB, CYP17A1, CYP2C19, CYP3A4, CYP3A7, CYP4F22, CYP4X1, CYP51A1, DACT2, DAGLA, DBH, DBN1, DCDC1, DCDC2, DCK, DCN, DCT, DEFB1, DFFB, DGKB, DGKQ, DHCR7, DHRS9, DIAPH3, DIPK1C, DIRAS2, DKK3, DLGAP5, DLL1, DMRTA1, DNAH10, DNAH6, DNAJC5B, DNAJC6, DNM1, DOK2, DOK3, DOK6, DPEP1, DPPA4, DPYSL2, DPYSL3, DRC11, DTL, DTNA, DUSP8, DZIP1, E2F1, E2F3, E2F7, EDA2R, EDN2, EEF1A2, EFEMP2, EFHB, EFL1, EGFLAM, EGR2, EGR3, EIF1AD, ELAPOR2, ELFN2, ELMOD1, ELOVL6, EMB, EMID1, ENPP4, ENPP7, ENTREP2, EPCAM, EPDR1, EPHA3, EPHB1, EPHB2, ERICH5, ERP27, ESPNL, ESRP1, EVC, EVC2, EVI2A, EXO1, F13A1, F2RL1, F3, FABP4, FABP5, FADS2, FAIM, FAM111B, FAM13C, FAM151A, FAM169A, FAM177B, FAM43A, FANCI, FAP, FASN, FAT1, FBLN5, FBN1, FBN2, FBXO2, FCER1A, FCER1G, FCGR1A, FCGR2A, FCN2, FDPS, FERMT1, FGF12, FGF14, FGF21, FGF9, FITM1, FKBP5, FLNC, FLT3, FMN1, FMO2, FNDC1, FNDC5, FOLH1, FOLR2, FOS, FOXL1, FPR3, FRMD6, FSCN3, FSTL3, FXYD2, G0S2, GABRB3, GABRE, GAL3ST4, GALNT18, GAPT, GCNT4, GCSAM, GDF15, GEM, GET3, GGT1, GLA, GLDN, GLI1, GLIPR1, GLIPR2, GLIS2, GLP2R, GLS, GNA15, GNMT, GNRH2, GOLM1, GP5, GPC3, GPC4, GPNMB, GPR34, GPR88, GPRC5B, GPRIN3, GPX2, GPX8, GRAP2, GRHL3, GRIA3, GRIK3, GRM2, GSN, GTF2IRD1, GUCY1A1, GXYLT2, H2BC15, HAGHL, HAP1, HCK, HCST, HDGFL3, HELLS, HGD, HIGD1C, HK3, HKDC1, HLA-DMB, HLA-DPA1, HLA-DRA, HLA-DRB1, HMGN4, HMGN5, HMMR, HMOX1, HPGDS, HPR, HSD17B11, HSD17B14, HSF4, HTR2B, HTR7, HTRA1, HYDIN, ICOS, IDI1, IER5L, IFI16, IFI27, IFI27L2, IFITM1, IGF1, IGFALS, IGFBP2, IGFBP7, IGSF21, IGSF3, IKZF1, IKZF4, IL18, IL32, IL33R, IL4I1, INHBA, INSYN2B, INTS6L, IP6K3, IQGAP3, IRF4, ISM1, ITGAV, ITGAX, ITGBL1, JAG1, JAML, JCHAIN, JUNB, KAZALD1, KCNAB2, KCND1, KCNE5, KCNH7, KCNK13, KCNK3, KCNN2, KCTD12, KDELR3, KIF15, KIF1A, KIF2C, KIFC1, KL, KLF10, KLF9, KLHL13, KLHL29, KLHL30, KPNA2, KRT18, KRT222, KRT23, KRT7, KRTCAP3, LAIR1, LAMA2, LAMA3, LAMB3, LAMC3, LAMP5, LAPTM5, LARP6, LBP, LBX2, LEF1, LFNG, LGALS1, LGALS3, LGALS3BP, LGALS4, LGALS9, LHX6, LIF, LILRA1, LILRB1, LILRB2, LIPJ, LOX, LOXL1, LOXL4, LPA, LPAR2, LPL, LRCH2, LRRC1, LRRC39, LRRC55, LSP1, LSS, LST1, LTB, LTBP2, LUM, LXN, LYZ, MACROH2A2, MAD2L1, MAJIN, MALL, MAMDC4, MAP1A, MAP1LC3A, MAP9, MAPK4, MARCKS, MARVELD1, MCM6, MCTP1, MCTP2, MCUB, MDK, ME1, MEGF10, MELK, MEOX1, MEOX2, METTL24, MEX3B, MFAP2, MFAP4, MGAT4A, MGAT4C, MID1IP1, MKI67, MMP11, MMP19, MMP7, MMP9, MMRN1, MND1, MOGAT1, MOXD1, MPO, MPP2, MRAS, MRC2, MROH7, MS4A14, MSMO1, MSN, MT1B, MTCL1, MTFP1, MTHFD1L, MTHFD2, MTMR11, MUC6, MVD, MVK, MYBL2, MYC, MYO16, MYOF, MYT1L, MZB1, NALCN, NAPEPLD, NAV3, NBPF15, NBPF9, NCAM2, NCAPG, NCAPH, NCR3LG1, NEB, NECAB2, NEK8, NELL2, NEU4, NEURL2, NEURL3, NFASC, NIBAN2, NIPAL2, NKD2, NLRP14, NMB, NOL3, NOTUM, NPAP1, NPM2, NPTX2, NPW, NR1D1, NRDE2, NRG1, NRSN2, NSDHL, NTN3, NUF2, NWD2, OAT, OCA2, OLFML2B, OLR1, OMP, ORC1, OSBPL3, OSR1, OTOA, OTULINL, OVOL1, OXER1, OXT, OXTR, P2RY13, P2RY2, PABPC1L, PACSIN3, PAPLN, PAPPA, PAQR4, PAQR5, PBK, PCBP2, PCDH17, PCDHA13, PCDHAC1, PCDHGA9, PCDHGB6, PCK1, PCLO, PCNX2, PCP4L1, PCSK2, PCSK5, PDE10A, PDE1A, PDGFA, PDGFD, PDGFRA, PDGFRB, PDLIM3, PDZK1IP1, PEG3, PELI2, PGAP4, PHLDA3, PHYHIP, PIGA, PIK3CG, PIP4P1, PITPNM3, PIWIL4, PKMYT1, PKN3, PLA2G5, PLAU, PLCB3, PLCD3, PLCD4, PLCH2, PLCXD3, PLD2, PLD4, PLEK, PLEKHO2, PLP1, PLP2, PLPP4, PLPPR4, PLTP, PLXDC2, PLXNB3, PLXNC1, PMFBP1, PNMA1, PODXL, PODXL2, POGLUT2, POM121, PON3, POSTN, POU6F2, PPDPF, PPFIA3, PPM1K, PPM1L, PPP1R1A, PPT1, PRAG1, PRAMEF10, PRAP1, PRDM6, PRIMA1, PRKX, PRODH, PRPH2, PRR12, PRTFDC1, PTCHD4, PTGDS, PTGIS, PTGS2, PTK7, PTPRO, PTPRU, PTTG1, PTTG2, PVALB, PYCARD, PYROXD2, QPCT, RAB19, RAB25, RAB33A, RAB39A, RAB44, RAB4B, RAC2, RAC3, RAD51AP1, RAMP1, RANBP3L, RANGRF, RAP1A, RARRES1, RASSF3, RASSF4, RBM38, RBP7, RELB, REN, RFPL1, RGCC, RGS1, RGS10, RGS16, RGS19, RGS4, RGS5, RGS9, RHBDF1, RHOBTB1, RIBC2, RIPK3, RMI2, RNASE1, RNASE2, RNASE6, RND2, RNF152, RNF32, ROR2, RPS27L, RPS6KA1, RRM2, RTEL1, RTL8B, RTN1, RUMY1, RUNDC3B, RXRG, S100A10, S100A11, S100A14, S100A9, S100Z, S1PR4, SACK1G, SAMD11, SCD, SCGB3A1, SCN1B, SCN2A, SDC3, SDCBP2, SDF2L1, SECTM1, SEL1L3, SEMA3E, SEMA7A, SERPINB8, SERPINE2, SERPINI1, SFRP4, SFRP5, SGCB, SGIP1, SH3PXD2A, SHC2, SHD, SHISAL1, SIGLEC12, SIPA1L2, SIRAL2, SIT1, SKA3, SLAMF1, SLAMF8, SLAMF9, SLC12A3, SLC16A10, SLC16A13, SLC16A14, SLC1A2, SLC1A3, SLC1A5, SLC22A12, SLC22A15, SLC22A17, SLC25A24, SLC25A27, SLC25A48, SLC27A3, SLC35A2, SLC38A1, SLC44A3, SLC45A4, SLC4A1, SLC4A3, SLC51B, SLC52A2, SLC6A13, SLC6A6, SLC7A1, SLC9A5, SLCO1A2, SLCO1B3-SLCO1B7, SLCO2A1, SLFN13, SLITRK3, SMPX, SNAP25, SNORC, SNX31, SOWAHD, SOX10, SOX4, SOX9, SPA17, SPATA31H1, SPDYC, SPHK1, SPIC, SPINT1, SPINT2, SPMIP4, SPOCK3, SPP1, SPRN, SPSB1, SPSB2, SPTBN4, SPTSSA, SQLE, SREBF1, SRGN, SRPX, SRPX2, SRRM5, SSC5D, ST14, ST3GAL1, ST8SIA5, STC1, STK17B, STK39, STMN1, STMN2, STMN3, SULF2, SULT1C2, SULT1C4, SUSD2, SUSD5, SV2A, SVEP1, SYCE1L, SYT1, SYT10, SYT7, TAF4B, TAFA5, TAT, TC2N, TCEAL9, TCF19, TCIRG1, TECTA, TEKT5, TENM3, TENM4, TERB2, TFEC, TGM2, THBD, THBS1, THBS2, THEMIS2, THY1, TICRR, TIGAR, TIMP1, TLCD1, TLCD2, TLR5, TLR7, TLR8, TMED3, TMEM100, TMEM121B, TMEM125, TMEM132B, TMEM132E, TMEM144, TMEM154, TMEM158, TMEM200A, TMEM217, TMEM238, TMEM74B, TMPRSS9, TMSB4X, TNFRSF12A, TNFSF18, TNNI2, TNNT1, TOP2A, TOP6BL, TP53I3, TP53INP1, TPM4, TPPP2, TPSG1, TRABD2B, TRADD, TRAF4, TRAM2, TRANK1, TRAPPC14, TRAT1, TREM2, TRIM9, TRPC3, TRPC4, TRPM2, TRPV4, TSC22D1, TSHR, TSKU, TSPEAR, TSSC4, TTC9, TTK, TTLL1, TUBB2A, TUT7, TYMP, TYROBP, UBASH3B, UBD, UBE2C, UBE2Q2, UBE2T, UGT2A3, UGT3A2, ULBP2, USH2A, UTS2, VAMP5, VANGL2, VCAN, VEPH1, VIM, VIPR2, VMO1, VSIG4, VTCN1, VWA1, VWCE, WDHD1, WDR64, WFDC2, WIPF3, WNT11, WNT2, WNT4, ZDHHC19, ZFP1, ZG16B, ZMAT3, ZNF354B, ZNF382, ZNF607, ZNF827, ZSWIM9, ZWINT
Column: 42255_2024_1043_MOESM3_ESM.xlsx-DEGs_Log2FoldChange-Unnamed_0

Genes (51): ACOT1, ACOT2, APOA4, BCL11B, BUB1, BUB1B, CAPN2, CCNA2, CCND1, CCNE1, CD48, CDC45, CDC7, CDKN2A, COL1A1, COL3A1, COL4A1, COL4A5, CXCL10, CXCR4, CYBB, FOS, GPC3, GSN, HK3, HMMR, HMOX1, ICOS, IQGAP3, ITGAX, LAMC3, LEF1, LUM, MMP9, MRAS, MYBL2, NKD2, PDGFA, PLAU, PLCB3, PTTG1, SLC1A5, SLC7A1, SPP1, TCIRG1, THBS1, THBS2, THY1, TLR7, TNFRSF12A, TRADD
Column: 42255_2024_1043_MOESM8_ESM.xlsx-Log2FoldChanges-Unnamed_0; 42255_2024_1043_MOESM8_ESM.xlsx-pvalues-Unnamed_0; 42255_2024_1043_MOESM8_ESM.xlsx-adjusted_pvalues-Unnamed_0; 42255_2024_1043_MOESM8_ESM.xlsx-Sankey_plot_-_Nodes-name; 42255_2024_1043_MOESM11_ESM.xlsx-Figure_8C-Unnamed_0

Paper: PMC11199145
